Gene lists read by software from the paper's tables and supplementary files (Rummagene). Names were converted to human gene symbols, whatever the organism studied; row order is not kept.

Genes (8): CRP FGF21 GDF15 GFAP IGFBP4 IL6 MMP9 THBS2
Column: v1.xml-TABLE_1-Protein_marker

Paper: PMC13522669
